Paper: PMC8481886 (part 2 of 4)
Source: Rummagene, which extracts columns of genes from supplementary tables. Genes are given as human symbols even where the study used another organism, and not in the table's order.

Column: Table_2.xlsx-A_subsets-AF_MSC_UdRPC_HSC
Genes (2398): A1BG, AAMDC, AAR2, ABCA5, ABCB8, ABCC3, ABCD1, ABCD4, ABCF3, ABHD11, ABHD13, ABHD16A, ABHD17A, ABHD17B, ABHD17C, ABHD3, ABLIM1, ABLIM3, ABRACL, ACADS, ACADSB, ACAP3, ACBD4, ACBD5, ACER3, ACOT13, ACP6, ACSF3, ACSS1, ACTA1, ACTR3B, ACTR5, ADAM33, ADAMTS2, ADAMTS5, ADAMTS7, ADAMTS9, ADAMTSL5, ADHFE1, ADI1, ADORA2B, ADPRM, AFAP1L1, AFAP1L2, AFG2A, AGAP1, AGAP4, AGFG1, AGO1, AGO2, AGO3, AGO4, AGPAT3, AHDC1, AHRR, AIFM2, AIMP1, AJUBA, AK4, AK5, AKAP1, AKAP17A, AKAP9, AKIP1, AKR1C1, AKR1C2, AKR1C3, AKT2, AKT3, ALAS1, ALG12, ALG2, ALKBH4, ALKBH8, ALMS1, ALOX15, ALYREF, AMBRA1, AMER1, AMIGO2, AMN1, AMOT, AMOTL1, AMPD2, AMT, ANAPC15, ANAPC16, ANAPC2, ANK2, ANK3, ANKH, ANKRD13D, ANKRD36, ANKRD42, ANKRD52, ANKS6, ANP32A, ANP32E, ANXA2R, ANXA3, ANXA4, AOX1, AP1AR, AP1G2, AP4M1, AP5B1, AP5M1, AP5S1, AP5Z1, APBA2, APBB1, APBB2, APC, APLF, APMAP, APOC1, APOE, APOL1, APOL3, APOL6, AREL1, ARF6, ARFGEF2, ARFIP2, ARFRP1, ARHGAP11A, ARHGAP18, ARHGAP20, ARHGAP26, ARHGAP29, ARHGAP32, ARHGAP35, ARHGAP5, ARHGAP6, ARHGDIB, ARHGEF10L, ARHGEF11, ARHGEF19, ARHGEF28, ARHGEF40, ARHGEF5, ARHGEF9, ARID1B, ARID2, ARID5A, ARL14EP, ARL17A, ARL3, ARL4D, ARL6, ARL8A, ARLN, ARMC5, ARMC9, ARMCX5-GPRASP2, ARPC4-TTLL3, ARRB2, ARRDC1, ARRDC4, ARVCF, ASB13, ASH1L, ASPHD1, ASTE1, ATAD2B, ATAD3B, ATAT1, ATF7, ATF7IP, ATF7IP2, ATG13, ATG14, ATG16L2, ATG2B, ATOH8, ATOSA, ATOSB, ATP10D, ATP11A, ATP6V1G2, ATP7A, ATP9B, ATR, ATRAID, ATRX, ATXN2L, ATXN7, ATXN7L1, ATXN7L2, ATXN7L3B, AURKB, B3GNT5, B3GNT9, B4GALT6, BAALC, BABAM1, BACH1, BAG1, BAG6, BAHCC1, BAHD1, BAZ2A, BBS12, BCAM, BCAS3, BCL2L11, BCL2L2-PABPN1, BCR, BDH1, BDH2, BDNF, BDP1, BEX2, BHLHE40, BICC1, BICD1, BIVM-ERCC5, BLOC1S3, BLOC1S4, BLOC1S5, BLOC1S6, BLTP1, BMAL2, BMF, BNC1, BOC, BOD1, BOD1L1, BORA, BRAF, BRAP, BRAT1, BRD4, BRF1, BRK1, BROX, BTN2A2, BTN3A3, BTRC, BUB1B, C12orf75, C14orf119, C15orf61, C17orf75, C18orf32, C19orf47, C1D, C1QL1, C1R, C1orf115, C1orf159, C1orf21, C2CD2L, C2CD5, C2orf68, C6orf120, C8orf82, C9orf72, CA11, CAAP1, CABLES2, CACFD1, CACNA1C, CACTIN, CACUL1, CADM1, CADM4, CAMK1D, CAMKK1, CAMKMT, CAMSAP2, CAMTA1, CAMTA2, CAND2, CAPN10, CAPS, CAPZA1, CARD8, CARD9, CASD1, CASKIN2, CASP8, CASP8AP2, CAT, CC2D1A, CCAR1, CCDC126, CCDC137, CCDC142, CCDC144A, CCDC146, CCDC159, CCDC167, CCDC174, CCDC57, CCDC61, CCDC68, CCDC71L, CCDC8, CCDC82, CCDC85C, CCDC88A, CCDC9, CCHCR1, CCNT1, CCP110, CCSAP, CCSER2, CCZ1, CD109, CD164, CD24, CD302, CD40, CD55, CD74, CDADC1, CDC25A, CDC27, CDC37L1, CDC42SE1, CDC73, CDH24, CDH4, CDIP1, CDK11A, CDK11B, CDK12, CDK13, CDK14, CDK16, CDK17, CDK18, CDK19, CDK20, CDK3, CDKN1C, CDKN2A, CDPF1, CELF1, CELSR1, CENPQ, CENPW, CEP104, CEP112, CEP120, CEP170, CEP170B, CEP19, CEP250, CEP290, CEP41, CEP44, CEP57, CEP68, CEP70, CEP76, CEP85, CEP85L, CEP89, CEP95, CERS2, CERS5, CERS6, CES4A, CFB, CHAC1, CHAF1A, CHAF1B, CHAMP1, CHD2, CHD7, CHIC1, CHID1, CHML, CHMP3, CHP1, CHST10, CHST11, CHST15, CHST2, CHTF8, CHTOP, CIB2, CISD3, CITED4, CIZ1, CLASRP, CLEC11A, CLHC1, CLMP, CLN6, CLPB, CLSTN3, CLU, CLUH, CMC2, CMC4, CMSS1, CNEP1R1, CNNM4, CNOT11, CNOT3, CNOT6L, CNP, CNPPD1, CNST, CNTLN, CNTRL, CNTROB, COA1, COA3, COA4, COA5, COA6, COL4A5, COL4A6, COLGALT1, COMP, COPG1, COPRS, COPS2, COQ4, COQ7, CORO2B, CORO6, COX11, COX14, COX16, COX18, COX20, CPE, CPEB4, CPNE2, CPNE7, CPNE8, CPPED1, CPQ, CPSF6, CPSF7, CREB3L1, CREB3L4, CREBL2, CREBRF, CREM, CRNKL1, CROCC, CRTC1, CRTC2, CRYAB, CRYBG3, CSDC2, CSF1, CSGALNACT2, CSRNP1, CSTF1, CSTF2T, CTC1, CTDNEP1, CTIF, CTPS1, CTSH, CUL3, CUX1, CWC22, CWC25, CWC27, CXADR, CXCL1, CYB561A3, CYP27A1, CYP51A1, CYSTM1, DAB2IP, DAPK1, DBF4, DCAF11, DCAF12, DCAF13, DCAF17, DCAF4, DCAF5, DCAF8, DCHS1, DCLRE1A, DCLRE1B, DCP1B, DCUN1D2, DDB2, DDHD1, DDX11, DDX20, DDX39A, DDX54, DDX6, DDX60L, DEMA1, DENND1B, DENND2A, DENND2D, DENND3, DENND6A, DES, DESI1, DESI2, DGKZ, DHFR, DHRS12, DHTKD1, DHX57, DHX58, DHX8, DIMT1, DIP2A, DIS3, DLG1, DLG3, DMKN, DMPK, DMXL1, DMXL2, DNAJA4, DNAJC11, DNAJC16, DNAJC2, DNALI1, DNASE1, DNM1, DNMBP, DNMT3A, DNPH1, DNTTIP2, DOCK4, DOCK9, DOK1, DOT1L, DPCD, DPH1, DPH6, DPP4, DPYSL4, DRAM2, DRC8, DROSHA, DSEL, DSG2, DST, DTD2, DTNB, DTX3L, DTX4, DTYMK, DYNC1LI1, DYRK1B, DYSF, DZIP3, ECE1, ECHDC1, ECHDC3, ECI1, ECI2, EDIL3, EDN1, EDNRA, EEA1, EEFSEC, EFCAB11, EFCAB14, EFNA5, EFNB1, EFNB2, EFNB3, EGFL7, EGFL8, EHD3, EHHADH, EHMT1, EHMT2, EIF1AD, EIF2D, EIF4E, ELAC1, ELAVL1, ELK3, ELMOD3, ELN, ELP5, ELP6, EMC1, EMC10, EMC2, EMC3, EMC4, EMC6, EMC7, EMC8, EMC9, EME1, EMID1, EMILIN1, EMP2, ENDOV, ENGASE, ENKD1, EOGT, EPB41, EPB41L1, EPB41L3, EPC1, EPC2, EPG5, EPHB2, EPHB3, EPS8L2, ERAP1, ERAP2, ERCC4, ERCC6, ERCC6L2, ERGIC2, ERI2, ERLEC1, ERP44, ERV3-1, ERVK3-1, ESCO1, ESF1, ESYT2, ETAA1, ETHE1, ETNK2, ETS2, ETV1, ETV3, ETV4, EVA1A, EVA1B, EVC2, EXD3, EXO5, EXOC6, EXOC6B, EXOC8, EXOG, EYA3, EZH1, F11R, F2RL1, FAIM2, FAM107B, FAM114A2, FAM117A, FAM120C, FAM135A, FAM162A, FAM168A, FAM171A2, FAM171B, FAM185A, FAM193B, FAM199X, FAM204A, FAM216A, FAM217B, FAM219A, FAM219B, FAM220A, FAM222B, FAM228B, FAM229B, FAM50B, FAM76A, FAN1, FANCA, FANCC, FANCD2, FANCF, FANK1, FARP2, FARSB, FAXDC2, FBRSL1, FBXL17, FBXL19, FBXL4, FBXL8, FBXO25, FBXO36, FBXO44, FBXO45, FBXW8, FCHO2, FDX1, FDXACB1, FDXR, FERMT1, FGD4, FGD6, FGF5, FGFR1, FGFR4, FIBIN, FKBP7, FKBP8, FKBP9, FKBPL, FLCN, FLRT3, FLT3LG, FLYWCH1, FMNL1, FMR1, FOCAD, FOS, FOXK2, FOXN3, FOXO1, FOXP4, FPGS, FPGT, FRA10AC1, FRAS1, FRS2, FSBP, FSD1, FUBP1, FUNDC2, FUOM, FUZ, FXN, FYRD1, FZD6, FZR1, G0S2, G2E3, GAB1, GABARAP, GABBR1, GADD45GIP1, GALNT6, GALNT7, GANC, GAS2L1, GBGT1, GBP3, GCA, GCC2, GCFC2, GDAP1, GEMIN2, GEMIN7, GEN1, GET4, GFER, GFRA1, GGACT, GGT7, GHDC, GID4, GID8, GIGYF1, GIGYF2, GIN1, GINM1, GINS1, GLCCI1, GLUD2, GLUL, GLYCTK, GLYR1, GM2A, GMIP, GMNN, GNAI1, GOLGA8A, GORAB, GPANK1, GPATCH1, GPATCH11, GPATCH2L, GPATCH8, GPC4, GPCPD1, GPD2, GPR107, GPR155, GPR68, GPRC5A, GPRC5B, GPRC5C, GPRIN1, GRK6, GSE1, GSK3A, GSKIP, GSTCD, GSTM3, GSTO2, GTF2H1, GTF2H2, GTF2IRD2, GTF3C4, GTPBP1, GTPBP2, GUCD1, GULP1, GXYLT2, GZF1, HAPLN3, HARBI1, HAUS1, HAUS2, HAUS3, HAUS6, HAUS7, HBS1L, HDAC10, HDAC11, HDAC4, HDAC5, HDAC8, HDHD3, HDLBP, HECA, HECTD2, HECTD4, HELLS, HELZ2, HEMK1, HENMT1, HERC6, HES1, HES4, HEXIM1, HFE, HHAT, HIF3A, HILPDA, HIP1, HIP1R, HIPK1, HIRA, HIVEP3, HLA-DPA1, HLA-DPB1, HMGA2, HMGB1, HMGB3, HMGN3, HMGXB3, HMOX2, HNRNPDL, HNRNPLL, HNRNPUL1, HOMER1, HOMEZ, HOXA5, HOXB2, HOXB3, HOXB4, HOXB5, HOXB6, HOXB7, HPS4, HR, HS2ST1, HS6ST1, HSBP1L1, HSD17B14, HSD17B6, HSD17B8, HSF1, HSF4, HSPA2, HSPE1-MOB4, HSPG2, HTATSF1, HUS1, HVCN1, HYAL1, HYCC1, HYPK, IBA57, ICAM1, ID4, IFI27, IFI30, IFIH1, IFIT3, IFT25, IFT27, IFT43, IFT46, IFT57, IFT70A, IFT81, IGF1R, IGF2, IGF2BP3, IGHMBP2, IGIP, IGSF8, IL15, IL15RA, IL16, IL1R1, IL31RA, IL32, IL6ST, IMMP1L, IMPACT, INCENP, ING5, INHBA, INIP, INPP4A, INTS8, IPPK, IQCE, IRF2, IRF2BP1, IRF2BPL, IRGQ, IST1, ISY1-RAB43, ISYNA1, ITGA2, ITGA6, ITGB3, ITPKB, ITPKC, ITPR1, ITSN2, JAG1, JAK2, JAK3, JKAMP, JMY, JRK, JRKL, JUP, KANSL1, KANSL1L, KANSL2, KANSL3, KAT6A, KAT6B, KAT7, KAT8, KATNBL1, KAZN, KBTBD3, KBTBD6, KBTBD7, KCNAB2, KCNK1, KCNS3, KCTD1, KCTD12, KCTD7, KDM1A, KDM1B, KDM2A, KDM2B, KDM3A, KDM4A, KDM4B, KDM4C, KDM5A, KDM5C, KDM6A, KDM8, KIAA0232, KIAA0930, KIAA1217, KIAA1586, KIF13B, KIF16B, KIF3A, KIF9, KIFC3, KIN, KLC2, KLC4, KLF16, KLF3, KLF5, KLF7, KLHDC10, KLHL15, KLHL17, KLHL23, KLHL42, KMT2A, KMT2B, KMT2C, KMT2E, KNOP1, KNSTRN, KPNA5, KPTN, KRABD2, KRABD4, KRABD5, KREMEN1, KRI1, KRR1, KRT18, KRT7, KRT8, KXD1, L3HYPDH, LACC1, LAMA4, LAMTOR1, LAMTOR2, LAMTOR3, LAMTOR4, LAMTOR5, LCA5, LCAT, LDB1, LDLRAD3, LDLRAP1, LENG8, LENG9, LEPR, LGALS9, LGALSL, LIF, LIFR, LIG4, LIMCH1, LIMD1, LIMD2, LIMK2, LIN7C, LIPG, LLGL2, LMBR1L, LMF1, LMLN, LMO7, LOXL2, LPAR2, LPAR6, LPCAT2, LRCH1, LRIF1, LRIG3, LRP12, LRP4, LRP6, LRR1, LRRC1, LRRC23, LRRC37A, LRRC45, LRRC8C, LRRN2, LRRN4, LSM14B, LSM6, LTBP1, LTC4S, LTN1, LUC7L3, LURAP1L, LYNX1, LYRM9, LYSET, LYSMD1, LYSMD3, LYST, LZTS1, LZTS3, MACROD1, MAF, MAFK, MAGED4, MAGI1, MAGI3, MALSU1, MAMDC2, MAMDC4, MAML2, MAN1A1, MAN1C1, MAN2A2, MANF, MAOA, MAP10, MAP2K7, MAP3K10, MAP3K14, MAP3K5, MAP9, MAPK10, MAPK11, MAPK14, MAPK1IP1L, MAPK8, MAPKBP1, MARK2, MAST4, MATN3, MAU2, MAVS, MB21D2, MBD5, MBOAT1, MBP, MBTPS2, MCAM, MCC, MCCC2, MCM9, MCMBP, MCTP2, MCTS1, MCU, MCUR1, MDM2, MDM4, MDN1, MEAF6, MECOM, MECR, MED13, MED17, MED21, MEGF9, MEIS3, MEST, METRN, METTL15, METTL16, METTL17, METTL18, METTL21A, METTL22, METTL23, METTL25, METTL25B, METTL2A, METTL2B, METTL6, METTL8, MFHAS1, MFSD12, MGME1, MIA3, MIB1, MICAL3, MICALL2, MICU1, MICU2, MID2, MIEN1, MIER3, MIIP, MIMS1, MIMS2, MINK1, MIPOL1, MIS18A, MIS18BP1, MITF, MIX23, MKS1, MLC1, MLF1, MLH3, MLLT1, MLLT3, MLXIP, MLYCD, MMAB, MMP11, MMP15, MMP17, MMP19, MMS22L, MOB1A, MOB1B, MOB2, MOB3A, MOCS3, MOK, MPC1, MPC2, MPG, MPLKIP, MPND, MPP3, MPV17L2, MR1, MRGBP, MRGPRF, MRM1, MSANTD2, MSANTD3, MSANTD3-TMEFF1, MSANTD4, MSC, MSH2, MSH5, MSI2, MSL2, MSMO1, MSRB1, MTCL2, MTF2, MTFP1, MTFR1L, MTG1, MTG2, MTHFR, MTHFSD, MTMR1, MTOR, MTPAP, MTRF1, MVB12A, MVB12B, MVK, MXD3, MXI1, MYBBP1A, MYBL1, MYBL2, MYL12B, MYLIP, MYO1D, MYRF, MYSM1, MZT1, MZT2A, NAA15, NAA16, NAA20, NAA25, NAA30, NAA35, NAA38, NAA40, NAA50, NAA60, NABP1, NABP2, NACAD, NADK2, NAGA, NALF1, NANP, NAPEPLD, NAT1, NBEAL1, NBEAL2, NBR1, NCAM1, NCAPD3, NCAPG2, NCAPH, NCEH1, NCKAP5L, NCS1, NDC1, NDOR1, NDRG2, NDUFA5, NDUFAF4, NDUFAF5, NDUFAF7, NDUFB4, NDUFC2, NDUFS6, NEDD4L, NEGR1, NEK11, NEK4, NEK7, NEK8, NEK9, NELFB, NELFCD, NEMF, NEURL4, NF1, NF2, NFATC4, NFE2L3, NFKBID, NFKBIE, NFKBIL1, NFRKB, NFYA, NFYB, NGFR, NHEJ1, NID2, NINL, NIPAL2, NIPAL3, NIT1, NLE1, NLK, NLRP1, NMRK1, NNAT, NOA1, NOD1, NOL9, NOP9, NOX4, NPAT, NPHP4, NPM1, NPRL2, NPRL3, NPTXR, NR4A1, NRDE2, NREP, NRF1, NRP2, NSMF, NSRP1, NT5C3A, NT5C3B, NTMT1, NTPCR, NUDCD1, NUDT19, NUDT8, NUFIP1, NUP98, NUPR1, NXPE3, NXPH4, NXT2, OARD1, OAS3, OBSL1, OGFOD2, OGFOD3, OLA1, ORAI1, ORAI2, ORAI3, ORC2, ORC3, ORC4, ORC5, ORC6, OSER1, OST4, OTUD3, OTUD7B, OXLD1, OXNAD1, PABPC4L, PACRGL, PACSIN3, PAG1, PAGR1, PAPLN, PAPOLG, PARD3, PARD6G, PARP11, PARP16, PARPBP, PARS2, PATZ1, PAXBP1, PBDC1, PBX1, PBXIP1, PCBD2, PCDH9, PCDHGA7, PCDHGB4, PCED1A, PCED1B, PCGF3, PCGF5, PCIF1, PCTP, PCYT1A, PDAP1, PDCD11, PDE10A, PDE3B, PDGFA, PDIA3, PDIK1L, PDK1, PDK2, PDLIM4, PDP1, PDP2, PDZD11, PEAK1, PEG10, PELI3, PER3, PERP, PEX11A, PEX12, PEX2, PEX26, PEX3, PEX39, PFDN4, PGAP1, PGAP2, PGBD2, PGGT1B, PGPEP1, PHF6, PHLDB3, PHLPP1, PHYHD1, PI4KA, PIEZO1, PIGL, PIK3C2B, PIK3CB, PIK3R3, PIKFYVE, PIM3, PIN4, PIP5K1A, PITHD1, PITPNC1, PKM, PLA2G12A, PLA2G6, PLA2R1, PLAG1, PLBD1, PLBD2, PLCB3, PLCB4, PLEC, PLEKHA5, PLEKHG2, PLEKHG3, PLEKHG5, PLEKHH2, PLEKHM3, PLGRKT, PLIN3, PLK3, PLXNB1, PM20D2, PMAIP1, PML, PMS1, PNISR, PNP, PNPLA4, PNRC1, POC1A, POC1B, POC5, PODN, PODNL1, POFUT3, POGLUT1, POGZ, POLD1, POLI, POLK, POLL, POLM, POLR1A, POLR2E, POLR2K, POM121, POMZP3, POT1, POU2F1, PPARA, PPCDC, PPIB, PPID, PPIF, PPIL2, PPIL4, PPIP5K2, PPL, PPP1R13B, PPP1R15B, PPP1R18, PPP1R21, PPP1R26, PPP1R35, PPP1R3B, PPP1R3D, PPP1R3E, PPP1R9B, PPP4R2, PPP5C, PPP6R1, PPP6R2, PPP6R3, PRADC1, PRDM15, PRDM2, PRELID2, PRICKLE3, PRIM2, PRKACA, PRKACB, PRKAR1B, PRKCE, PRKX, PRMT7, PROSER1, PROSER2, PRPF39, PRPF40B, PRR14L, PRR4, PRR5L, PRRC2A, PRRC2C, PRX, PSD, PSMA7, PSMB9, PSTK, PTBP3, PTCD3, PTCH1, PTER, PTGER2, PTGS1, PTK2B, PTPN18, PTPN23, PTPRD, PTPRJ, PTPRN, PTPRS, PTPRU, PTRHD1, PUS10, PXDC1, PYGO2, PYROXD1, QRSL1, R3HCC1L, R3HDM4, RAB11B, RAB11FIP1, RAB12, RAB14, RAB15, RAB33B, RAB38, RAB3IL1, RAB42, RABEP2, RABGGTA, RABIF, RABL6, RAC3, RAD18, RAD51D, RAD52, RAD9A, RALGAPA2, RALGPS2, RANBP2, RANBP9, RANGRF, RAP1A, RAP2B, RARG, RARRES2, RASA4, RASL10B, RASSF3, RASSF4, RASSF8, RAVER2, RBAK, RBFA, RBFOX2, RBM19, RBM8A, RBMXL1, RC3H1, RCAN2, RCBTB1, RCC1, RCCD1, RCHY1, RCOR1, RDH13, REC8, RECQL4, RECQL5, REEP2, REEP3, REL, REPS1, REST, REV3L, RFK, RFT1, RGP1, RGS14, RGS3, RGS4, RHNO1, RHOBTB2, RICTOR, RIGI, RILP, RIN3, RLIM, RMDN1, RMDN2, RMDN3, RMI2, RMND5A, RNF111, RNF122, RNF138, RNF139, RNF169, RNF182, RNF2, RNF207, RNF215, RNF44, RNF6, RNLS, RNPEPL1, ROBO1, RPGRIP1L, RPL10, RPL22L1, RPP25L, RPP30, RRAD, RREB1, RRP36, RRP9, RTCA, RTCB, RTF1, RTKN2, RUFY2, RWDD4, S1PR2, SACK1H, SALL2, SAMD11, SAMD14, SAMD8, SAMD9L, SAMHD1, SANBR, SARNP, SART1, SART3, SASS6, SATB1, SAXO6, SAYSD1, SBNO1, SC5D, SCAF1, SCAF11, SCAF4, SCAF8, SCAI, SCLT1, SCLY, SCP2, SCRN2, SCRN3, SDC3, SDE2, SDK1, SDR39U1, SEC14L2, SEC61A2, SECTM1, SEL1L, SELENBP1, SEMA3A, SEMA3B, SEMA3F, SEMA4B, SEMA4C, SEMA6C, SEMA6D, SENP1, SENP3, SENP8, SEPSECS, SERINC5, SERPINB9, SERPING1, SERPINI1, SERTAD4, SETBP1, SETD4, SETD7, SETD9, SEZ6L2, SFI1, SFMBT1, SFR1, SFSWAP, SFXN2, SGCE, SGIP1, SGMS1, SGMS2, SGPP1, SGTB, SH3BGR, SH3BGRL2, SH3BP1, SH3BP2, SH3BP5, SH3RF2, SHF, SHISA3, SHPRH, SIAE, SIK1, SIK2, SIKE1, SIMC1, SIPA1L2, SIPA1L3, SIRAL2, SIRT3, SIRT6, SLC12A6, SLC12A7, SLC15A3, SLC16A1, SLC17A5, SLC17A9, SLC18B1, SLC1A4, SLC22A5, SLC23A2, SLC24A1, SLC25A29, SLC25A30, SLC25A32, SLC25A33, SLC25A51, SLC26A11, SLC27A4, SLC27A5, SLC29A1, SLC2A11, SLC2A13, SLC2A8, SLC35D1, SLC35D4, SLC35F6, SLC35G1, SLC35G2, SLC38A12, SLC39A13, SLC39A8, SLC43A2, SLC45A3, SLC45A4, SLC4A3, SLC50A1, SLC52A2, SLC5A3, SLC67A2, SLC6A6, SLC6A8, SLC7A11, SLC7A2, SLC9A8, SLC9B2, SLIRP, SLITRK4, SLX4, SLX4IP, SLX9, SMAD1, SMAD6, SMC1A, SMC5, SMC6, SMCHD1, SMCO4, SMCR8, SMDT1, SMG6, SMG8, SMG9, SMIM10, SMIM12, SMIM13, SMIM14, SMIM15, SMIM19, SMIM20, SMIM3, SMIM7, SMIM8, SMO, SMPD2, SMPD4, SMURF1, SMURF2, SMYD5, SNCA, SNED1, SNN, SNRPE, SNTB1, SNX15, SNX18, SNX32, SNX9, SOCS6, SORBS1, SORD, SOS1, SOS2, SOWAHC, SOX12, SP140L, SP4, SPATA13, SPATA2, SPATA24, SPATC1L, SPDL1, SPECC1, SPECC1L, SPEG, SPICE1, SPINT1, SPINT2, SPIRE2, SPOPL, SPPL3, SPRTN, SPRY1, SPRYD7, SPTSSA, SRCAP, SRD5A3, SREBF2, SREK1, SREK1IP1, SRRT, SRSF1, SRSF11, SRSF3, SRSF4, SRSF5, SRSF6, SRSF7, SRSF8, SSC5D, ST3GAL2, ST6GAL1, ST7L, STAP2, STARD4, STARD9, STAT5A, STAT5B, STK17A, STK32C, STK38L, STRBP, STRIP1, STS, STX17, STX18, STXBP2, STXBP4, STYX, SUCO, SUDS3, SUFU, SUGP1, SUGP2, SULF2, SUMO1, SUN1, SUN2, SUPT20H, SUPT7L, SUV39H2, SVEP1, SVIP, SWI5, SYNE1, SYNE2, SYNGR1, SYNGR2, SYNPO, SYNPO2, SYNRG, SYTL4, SZRD1, SZT2, TAB1, TAB2, TAB3, TACC3, TADA1, TADA2A, TAF1, TAF11, TAF1A, TAF3, TAF5L, TAF8, TAF9B, TAMM41, TANGO2, TANGO6, TAPBPL, TASP1, TBC1D1, TBC1D12, TBC1D24, TBC1D5, TBC1D8, TBCEL, TBCK, TBKBP1, TBXAS1, TCAIM, TCEANC2, TCF7L2, TCN2, TCOF1, TDP2, TDRP, TEAD1, TECPR2, TEFM, TELO2, TEN1, TENM4, TEP1, TET2, TET3, TEX30, TFAP4, TFEB, TFPI2, TGFB1, TGFB2, TGFBR1, TGIF2, TGS1, THAP2, THAP3, THAP4, THAP5, THAP8, THEM4, THEM6, THEMIS2, THNSL2, THSD4, THTPA, TIFA, TIGD1, TIGD6, TIMM10B, TIMM13, TIMM17A, TIMM21, TIMM50, TIMMDC1, TINAGL1, TIPE1, TLE3, TLR4, TM7SF2, TMA7, TMCC1, TMCC2, TMCO4, TMCO6, TMEM107, TMEM119, TMEM120B, TMEM128, TMEM140, TMEM143, TMEM161A, TMEM161B, TMEM182, TMEM186, TMEM198, TMEM200B, TMEM201, TMEM220, TMEM223, TMEM230, TMEM234, TMEM237, TMEM242, TMEM243, TMEM245, TMEM248, TMEM25, TMEM254, TMEM256, TMEM258, TMEM259, TMEM260, TMEM53, TMEM63A, TMEM65, TMEM68, TMEM8B, TMT1A, TMTC4, TMX2, TNFAIP2, TNFRSF10A, TNFRSF11B, TNFRSF1B, TNFRSF25, TNKS, TNKS2, TNRC18, TOE1, TOM1L1, TOR2A, TOR4A, TPCN1, TPGS2, TPK1, TPRA1, TPRN, TRA2B, TRAF2, TRAF3, TRAM1L1, TRANK1, TRAPPC10, TRAPPC11, TRAPPC12, TRAPPC13, TRAPPC8, TRAPPC9, TRDMT1, TREX1, TRHDE, TRIL, TRIM14, TRIM16, TRIM34, TRIM35, TRIM45, TRIM47, TRIM52, TRIM59, TRIM65, TRIQK, TRMT10A, TRMT10B, TRMT10C, TRMT13, TRMT1L, TRMT2A, TRMT2B, TRMT44, TRMT6, TRMT61B, TRNAU1AP, TRPM7, TRPV4, TRUB1, TSEN54, TSHZ3, TSLIG3B, TSN, TSPAN12, TSPYL4, TSR3, TSTD1, TTBK2, TTC12, TTC28, TTC33, TTC7A, TTC7B, TTI1, TTI2, TTLL4, TTLL7, TTYH2, TUBA4A, TUBB2B, TUBB4B, TUBD1, TUBGCP3, TVP23B, TVP23C, TXLNG, TXNDC16, TXNL4A, TXNL4B, TXNRD3, TYMP, TYRO3, TYW5, U2SURP, UACA, UBALD1, UBALD2, UBASH3B, UBE2B, UBE2D1, UBE2K, UBE2R2, UBE2S, UBE3D, UBOX5, UBR1, UBXN7, UCK1, UCP2, UFL1, UGGT1, UGGT2, UHMK1, ULK3, UMPS, UNC5B, UNK, UQCC5, UQCR10, UQCR11, URGCP, URI1, USB1, USP12, USP19, USP25, USP28, USP30, USP31, USP32, USP40, USP45, USP53, USP54, UTP20, UVSSA, UXS1, VAC14, VANGL1, VAPB, VASH1, VCAM1, VCF2, VDAC2, VIPAS39, VMA21, VMAC, VPS13B, VPS13D, VPS51, VPS53, VPS9D1, VSTM2L, VTI1A, VWA1, VWA5A, VWA8, WARS2, WASF1, WBP1L, WDHD1, WDPCP, WDR11, WDR3, WDR35, WDR45B, WDR5B, WDR76, WDR83, WDR83OS, WDR89, WIPF2, WIZ, WLS, WNT4, WRAP53, WRAP73, WWOX, XIAP, XRCC4, XRRA1, XXYLT1, YBEY, YBX3, YKT6, YLPM1, YTHDC2, ZBED11, ZBED8L, ZBTB1, ZBTB11, ZBTB14, ZBTB18, ZBTB2, ZBTB21, ZBTB26, ZBTB41, ZBTB6, ZBTB7B, ZBTB8A, ZC2HC1A, ZC3H12A, ZC3H6, ZC3H7B, ZC3HAV1L, ZC4H2, ZCCHC10, ZCCHC2, ZCCHC4, ZDBF2, ZDHHC21, ZFAT, ZFP1, ZFP30, ZFP41, ZFP62, ZFP64, ZFP69B, ZFTA, ZFTRAF1, ZFYVE27, ZFYVE9, ZKSCAN5, ZKSCAN7, ZNF10, ZNF106, ZNF117, ZNF121, ZNF135, ZNF136, ZNF155, ZNF180, ZNF181, ZNF182, ZNF184, ZNF185, ZNF2, ZNF202, ZNF205, ZNF219, ZNF222, ZNF224, ZNF232, ZNF235, ZNF24, ZNF250, ZNF251, ZNF254, ZNF267, ZNF268, ZNF276, ZNF28, ZNF284, ZNF285, ZNF286A, ZNF287, ZNF292, ZNF300, ZNF322, ZNF333, ZNF334, ZNF335, ZNF33B, ZNF346, ZNF350, ZNF354A, ZNF354C, ZNF382, ZNF396, ZNF397, ZNF404, ZNF41, ZNF414, ZNF415, ZNF418, ZNF429, ZNF43, ZNF433, ZNF440, ZNF441, ZNF443, ZNF445, ZNF449, ZNF467, ZNF468, ZNF470, ZNF48, ZNF480, ZNF484, ZNF496, ZNF507, ZNF510, ZNF512B, ZNF517, ZNF527, ZNF552, ZNF554, ZNF555, ZNF561, ZNF566, ZNF567, ZNF57, ZNF573, ZNF574, ZNF584, ZNF587, ZNF592, ZNF594, ZNF595, ZNF599, ZNF600, ZNF606, ZNF608, ZNF611, ZNF616, ZNF623, ZNF639, ZNF641, ZNF646, ZNF649, ZNF664, ZNF667, ZNF670, ZNF684, ZNF688, ZNF691, ZNF70, ZNF703, ZNF708, ZNF71, ZNF710, ZNF740, ZNF747, ZNF761, ZNF764, ZNF765, ZNF77, ZNF771, ZNF772, ZNF776, ZNF780A, ZNF8, ZNF836, ZNF845, ZNF85, ZNF853, ZNF862, ZNF880, ZNF92, ZNG1A, ZNRF1, ZNRF2, ZNRF3, ZRANB3, ZRSR2, ZSCAN22, ZSCAN25, ZSCAN26, ZSCAN29, ZSCAN30, ZSCAN9, ZSWIM8, ZXDC

Column: Table_2.xlsx-A_subsets-common_MSC_UdRPC
Genes (25): ADGRL2, AMY1A, CEP83, CRIP1, EID2B, FAAP24, H2AC20, HFE, HYDIN, IL10, IRX3, L2HGDH, MACROH2A2, MAGEE1, MC1R, MNS1, OIP5, PCLAF, PCOLCE2, PRKCH, RGMA, SPRR1A, STEAP1, XRCC2, XRCC3

Column: Table_2.xlsx-A_subsets-common_MSC_AF_MSC
Genes (16): AIF1, CEMIP, ENTPD3, H2AJ, H2BC21, HCN4, MAMLD1, MAP6D1, MARCHF3, MARCHF4, MOCOS, POPDC3, RASAL3, RFXAP, RHBDL2, SERPINB7

Column: Table_2.xlsx-A_subsets-common_MSC_UdRPC_HSC
Genes (83): A4GALT, ABHD6, ABI3BP, ANG, ASF1B, ASPM, ATAD2, BARD1, C4orf33, CCDC125, CCNA2, CCNF, CDC20, CENPA, CENPF, CENPH, CEP55, CFAP418, CFI, CPS1, CYB5R2, DEPDC1, DLGAP5, DNAAF10, EFCAB7, EFS, EMP1, F2R, FAHD2B, FAM24B, FOXM1, GABPB2, GALM, GINS2, GK, GPX3, HMMR, HSPBAP1, KIF20A, KIF20B, KIF23, KIF2C, KIF7, KLHL22, LRRCC1, LRTOMT, MCM5, MTCP1, NBPF3, NBPF8, NCAPG, NDC80, NFIA, NR1H3, NUDT11, NUSAP1, ODF2L, OLFML3, PBK, PEAR1, PLCXD1, PMS2, POLE2, PPP1R14A, PRIM1, PTCD2, RABGEF1, RPL27A, RPL3, SHCBP1, SKA1, SKP2, SLC27A3, SLC38A5, SPC24, TGFBR3, TOP2A, TROAP, TTK, USP35, ZMYM5, ZNF280C, ZNF577

Column: Table_2.xlsx-A_subsets-common_MSC_AF_MSC_HSC
Genes (119): AADAT, ACOX2, ADAMTS6, APOLD1, ATL1, BCL9, C6orf47, CACNB3, CCBE1, CCND2, CD248, CDCA8, CDH11, CDKN2B, CHN1, CHSY3, CLIC3, CMKLR2, COL12A1, COL3A1, COL6A3, CPT1C, CXCL12, DAAM2, DACT1, DCBLD1, DDR2, DEPDC7, DKK1, DNAJC12, DOCK10, DOHH, DTNA, ENPP1, FAM167A, FAP, FAR2, FBLN2, FBN2, FBXL7, FBXO10, FEZ1, FLI1, FLRT2, GAB2, GALNT5, GAS1, GFOD1, GFPT2, GNB4, GPC2, GPNMB, GREM1, HCFC2, HLX, HS3ST3A1, IL11, INPP4B, ITGA11, ITGA4, KIAA0408, KLHL29, L3MBTL3, LAYN, LRP8, LRRC17, MAP4K2, MEIS1, MEIS2, MEX3B, MFAP5, MGP, MN1, MSX1, MX1, MYO18A, MYO9B, NACC2, NAF1, NAP1L3, NDN, NPAS2, OXTR, PAPPA, PARVB, PDLIM3, PID1, PKDCC, POPDC1, POSTN, PRR16, RARRES1, RBM24, RBP1, RCN3, SAMD9, SCARF2, SCG5, SEMA5A, SFRP1, SLC9A7, SLFN12, SLFN5, SOCS2, SRGN, SULF1, THBS2, THY1, TIMP3, TMEM117, TMEM217, WIPF1, ZDHHC1, ZEB2, ZNF469, ZNF471, ZNF682, ZNF738, ZSWIM3

Column: Table_2.xlsx-A_subsets-common_MSC_AF_MSC_UdRPC
Genes (507): AARS1, ABRAXAS1, ABRAXAS2, ACTMAP, ADAMTSL1, ADORA1, ADPRS, ADSS2, AIF1L, AIRE, ANKRD37, ANTKMT, AOPEP, APBB1IP, ARHGAP45, ARMH3, ARMH4, ASPHD2, ATG101, ATP23, ATP5F1A, ATP5F1B, ATP5F1C, ATP5F1D, ATP5F1E, ATP5IF1, ATP5MC1, ATP5MC2, ATP5MC3, ATP5ME, ATP5MF, ATP5MG, ATP5MJ, ATP5MK, ATP5PB, ATP5PD, ATP5PF, ATP5PO, ATPSCKMT, AUTS2, B3GLCT, BABAM2, BEX3, BICRA, BIRC3, BMERB1, BOLA2, BORCS7, BPNT2, BUD23, C17orf100, C1orf74, C21orf58, CA12, CAPN15, CARD14, CARD19, CARS1, CAVIN1, CAVIN3, CCAR2, CCDC186, CCDC32, CCDC9B, CCN1, CCN2, CCNQ, CCT6B, CDIN1, CDRT4, CEMIP2, CENATAC, CEP295, CEP43, CERT1, CFAP119, CFAP20, CFAP298, CFAP300, CFAP36, CFAP97, CIAO2A, CIAO2B, CIAO3, CIBAR1, CILK1, CIPC, CLBA1, CMTR1, CMTR2, CNIH1, CNOT9, COP1, CPEB3, CPTP, CRAMP1, CTSL, CTXN1, CXCL8, CYBC1, CYFIP2, CYREN, CYRIB, CZIB, DARS1, DBNDD1, DCLK1, DCPH1, DELE1, DENND10, DENND11, DENND2B, DEXI, DGLUCY, DHRS11, DIPK1A, DIPK2A, DMAC1, DMAC2, DMAC2L, DNAAF5, DOP1B, DSP, DTNBP1, DUS2, DUSP28, DUSP8, DXO, DYNC2I1, DYNC2I2, DYNLT2B, ECPAS, EDRF1, EEF1AKMT1, EEF2KMT, EIPR1, ELMO1, ELOA, ELOB, ELOC, ENDOG, ENTR1, EOLA1, EPB41L4A, EPOP, EPRS1, ERMARD, ERO1A, ESS2, ETFRF1, FAAP100, FAAP20, FAM110A, FAM174C, FAM234A, FAM234B, FBH1, FCSK, FDX2, FEM1A, FLVCR2, FOXC1, FOXC2, FRS3, GARRE1, GATD1, GATD3, GCN1, GET1, GET3, GFUS, GJC2, GLMP, GNRH1, GOLM2, GON7, GPALPP1, GPAT4, GPER1, GRAMD2B, GRK2, GSDME, H1-0, H1-10, H1-2, H2AC18, H2AC25, H2AC6, H2AX, H2AZ1, H2BC12, H2BC5, H3-3A, HACD1, HACD2, HACD3, HACD4, HARS1, HCST, HDGFL3, HDHD5, HIKESHI, HLA-F, HLA-G, HMCES, HOXA10, HOXA6, HOXA9, HOXC13, HOXC6, HPF1, IARS1, ICA1, ICAM3, ICE1, ICE2, IFTAP, ILRUN, INTS11, IRAK2, ITGA10, ITIH5, ITPRID2, JADE1, JADE2, JADE3, JPT1, KARS1, KATNIP, KCNK3, KCNK4, KCNMB2, KCNN4, KHDC4, KIFBP, KMT5A, KMT5B, KYAT3, LARS1, LDAH, LHFPL6, LIAT1, LILRB3, LMTK1, LNPK, LOC730098, LRRC8E, LTO1, LYPD1, MACIR, MACO1, MACROH2A1, MAP3K20, MARCHF2, MARCHF5, MARCHF6, MARCHF7, MARF1, MCRIP1, MCRIP2, MCUB, METTL13, METTL26, METTL27, MGAT2, MICOS13, MIEF1, MIGA1, MIGA2, MINDY1, MINDY2, MINDY3, MMUT, MRE11, MRM2, MRM3, MRPL57, MRPL58, MRTFA, MT1A, MT1G, MTERF1, MTERF3, MTRES1, MTREX, MTURN, MUC1, MYDGF, MYG1, NAA38, NACA2, NANOS3, NAPRT, NARS1, NAXD, NAXE, NCBP3, NECTIN2, NECTIN3, NEMP1, NHS, NIBAN2, NIFK, NIPSNAP2, NKAPD1, NKX3-1, NOCT, NOP53, NRDC, NSMCE3, NTAQ1, NUP42, OBI1, OGA, OTULIN, P3H1, P3H2, P3H3, PABPC3, PACC1, PALM2AKAP2, PANX2, PAQR4, PAXX, PCNX1, PCNX2, PCNX3, PDE4A, PEDS1, PHETA1, PIGY, PIP4P1, PIP4P2, PLEKHN1, PLPBP, PLPP1, PLPP3, PLPP4, PLPP5, PLPP6, PLPPR2, POGLUT2, POGLUT3, POLQ, POLR1F, POLR1H, POLR2J2, PPP4R3B, PRELID3A, PRICKLE4, PRIMPOL, PRKCD, PRMT9, PRORP, PRRT3, PRUNE1, PTPA, PTRH1, PUM3, PXYLP1, PYM1, QTRT2, RAB29, RAB5IF, RACK1, RAMAC, RARS1, RASSF5, RBIS, RBKS, RBSN, RELCH, RETREG2, RETREG3, REX1BD, RFESD, RFLNB, RFX1, RIDA, RIOX1, RIOX2, RIPOR1, RITA1, RMC1, RO60, RSRP1, RTL10, RTL6, RTL8A, RTL8B, RTL8C, RTRAF, RUSF1, RXYLT1, SARAF, SATB2, SCO2, SDHAF3, SDHAF4, SELENOF, SELENOK, SELENOM, SELENON, SELENOO, SELENOT, SELENOW, SEPTIN10, SEPTIN11, SEPTIN6, SEPTIN9, SF3B6, SGF29, SGO2, SHANK3, SHFL, SHLD2, SHROOM4, SHTN1, SINHCAF, SLC16A12, SLC22A23, SLC22A4, SLC31A2, SLC49A4, SLC4A5, SLC66A2, SLC66A3, SLC71A1, SLC71A2, SLC8B1, SLF2, SMIM29, SNU13, SNX22, SP2, SPART, SPIDR, SPOUT1, SPRING1, SPRN, SPSB3, SQOR, SRPRA, STC1, STING1, STK26, STN1, SUGCT, SUSD6, SUV39H1, SVBP, SYT15, TARS1, TBC1D31, TBCE, TCAF1, TCEAL9, TENT2, TENT4B, TENT5A, THAP10, THAP12, TIGAR, TIMM29, TLCD3A, TLCD5, TLE5, TMEM131L, TMEM250, TMEM263, TMEM267, TMEM268, TMEM94, TOMM70, TRAPPC14, TRIM66, TRIR, TRMO, TSPAN10, TUT4, TUT7, UFD1, UQCC1, UQCC3, UQCRHL, UTP11, UTP4, VAMP8, VARS1, VIRMA, VPS26C, VPS35L, VPS37D, WARS1, WASHC3, WASHC5, WDCP, YARS1, ZCWPW1, ZFPM1, ZNF112, ZNF213, ZNF593, ZNF653, ZNRD2, ZPR1, ZUP1
